Gene lists read by software from the paper's tables and supplementary files (Rummagene). Names were converted to human gene symbols, whatever the organism studied; row order is not kept.

Genes (43): ADD3, ARB2A, BAZ1A, BMP5, CALD1, CASP4, CAV2, CFI, COBLL1, CTSO, DDR2, ECM2, EDNRA, EPS8, FLI1, FZD6, GUCY1A1, HDGFL3, HIF1A, IFI16, LAMB1, MAN1A1, MAP3K1, MARCKS, MECOM, NAB1, PKD2, PROS1, PTBP3, PTPN12, SASH1, SEC24D, SERPINI1, SGCE, SH3BGRL, SPARCL1, SWAP70, TRPC1, TWF1, VCAN, YES1, ZC2HC1A, ZC3HAV1
Column: JCSM-12-629-s002.xlsx-RET_vs_disuse-Up_Y_RET_only_modules; JCSM-12-629-s002.xlsx-Young_vs_older_RET-Unnamed_3
Caption: (708 and 319 hub genes in the young disuse and RET networks, respectively) (Table **S5**)  Table S5. Supporting information  Click here for additional data file

Genes (26): ACVRL1, ADGRE5, ADM, CAVIN1, CD81, CDC42EP4, CX3CL1, DDX39A, GMDS, KDELR1, LAMA5, LZTR1, NPR1, PLOD3, PTBP1, RAB35, RING1, RRAS, SLC25A44, STARD8, STX4, TICAM1, TNFRSF1B, TSPAN4, TXLNA, XPO6
Column: JCSM-12-629-s002.xlsx-RET_vs_disuse-Unnamed_3; JCSM-12-629-s002.xlsx-Young_vs_older_RET-Unnamed_7
Caption: (708 and 319 hub genes in the young disuse and RET networks, respectively) (Table **S5**)  Table S5. Supporting information  Click here for additional data file

Genes (23): ALOX15B, BTK, CACNB3, CD4, CD83, CD84, CRABP2, CSF3R, DGKA, DYRK3, ITGAX, LILRB1, LST1, LY86, MMP19, MOK, NECTIN2, PRDM1, PRKCD, RAB32, RNF24, UBE2C, WAS
Column: JCSM-12-629-s002.xlsx-RET_vs_disuse-Unnamed_5; JCSM-12-629-s002.xlsx-Young_vs_older_RET-Unnamed_9
Caption: (708 and 319 hub genes in the young disuse and RET networks, respectively) (Table **S5**)  Table S5. Supporting information  Click here for additional data file

Genes (19): CALR, CDIPT, COL14A1, CTTN, CYB561, EFS, FKBP1B, LGMN, MRC2, MYL12B, NID1, PDE2A, RAP2B, RUSC1, SEPTIN4, TBX2, TMEM184B, TNFRSF1A, VSIG4
Column: JCSM-12-629-s002.xlsx-RET_vs_disuse-Unnamed_7; JCSM-12-629-s002.xlsx-Young_vs_older_RET-Unnamed_11
Caption: (708 and 319 hub genes in the young disuse and RET networks, respectively) (Table **S5**)  Table S5. Supporting information  Click here for additional data file

Genes (18): CCL5, CD2, CD48, CD52, CD53, CORO1A, CYTIP, FCN1, FYB1, GNLY, GPSM3, GZMA, IKZF1, IL2RG, IL7R, KLRB1, PTPN6, RAC2
Column: JCSM-12-629-s002.xlsx-RET_vs_disuse-Unnamed_9; JCSM-12-629-s002.xlsx-Young_vs_older_RET-Unnamed_13
Caption: (708 and 319 hub genes in the young disuse and RET networks, respectively) (Table **S5**)  Table S5. Supporting information  Click here for additional data file

Genes (43): ACTR1A, ADSL, AIMP2, AKAP8, ARIH2, BLVRA, CAPN1, CCT4, CHMP2A, CMTR1, COPS3, COQ7, CZIB, DCAF8, DHX16, EIF2B4, EXOSC2, FAM50A, FBL, GLE1, HINFP, HNRNPF, MAMLD1, MAPK14, NSFL1C, NUDC, NUP205, PFDN5, PRPS1, PSMA7, PSMB1, PSMB3, PSMC3, PSMC5, PWP1, RAF1, RNASEH1, RPL29, RPL35, RPL36AL, TMOD1, ZNHIT3, ZNRD2
Column: JCSM-12-629-s002.xlsx-RET_vs_disuse-Down_Y_RET_only_modules; JCSM-12-629-s002.xlsx-Young_vs_older_RET-Down_Y_RET_and_O_RET_modules
Caption: (708 and 319 hub genes in the young disuse and RET networks, respectively) (Table **S5**)  Table S5. Supporting information  Click here for additional data file

Genes (33): ABCF2, ADRM1, ATP6V0D1, BABAM2, CKAP5, CNPPD1, DDB1, EIF2B4, EIF4H, GPAA1, HNRNPAB, KCNN3, MADD, MAP4, MAPT, MGRN1, P4HB, PADI2, PLA2G4C, PRPF6, PSMC4, PSMD2, RANGAP1, SMARCA4, SNRPA, SNX17, TBC1D22A, TEAD4, UBA1, USP5, VARS1, VCP, WWP2
Column: JCSM-12-629-s002.xlsx-RET_vs_disuse-Up_disuse_only_modules
Caption: (708 and 319 hub genes in the young disuse and RET networks, respectively) (Table **S5**)  Table S5. Supporting information  Click here for additional data file

Genes (12): ACVR1, CCDC6, GPD2, JUN, MET, MSTN, NAP1L1, PIAS1, RORA, TSPAN8, TSPYL2, UBFD1
Column: JCSM-12-629-s002.xlsx-RET_vs_disuse-Unnamed_15
Caption: (708 and 319 hub genes in the young disuse and RET networks, respectively) (Table **S5**)  Table S5. Supporting information  Click here for additional data file

Genes (62): ABHD3, ALG8, ANKRD12, ARFGEF1, BAZ1A, BCAS2, BTAF1, C2CD5, CBX3, CCDC28A, CIRBP, CLK1, COL4A3, CREBZF, DDX17, DMTF1, EIF3A, FNBP4, FUBP1, HMGB1, HMOX1, HNRNPR, ITPRID2, KHDC4, KIAA0753, LUC7L3, NKTR, NR2C1, OGT, PAN2, PARP2, PDLIM3, PNN, PPIG, PPP1R12A, PPWD1, PRP4K, PSMB4, PSMC6, RBBP7, RBM39, RBM5, REV3L, SACM1L, SAT1, SLK, SNAP23, SRRM1, SRSF11, SRSF5, SSB, STX16, TAF12, TAX1BP1, TOP1, TOP2B, TRA2B, UPF3A, USP1, WSB1, YJU2B, ZNF84
Column: JCSM-12-629-s002.xlsx-RET_vs_disuse-Unnamed_17
Caption: (708 and 319 hub genes in the young disuse and RET networks, respectively) (Table **S5**)  Table S5. Supporting information  Click here for additional data file

Genes (14): CALM1, CBFB, DLG5, DMD, MAPK1, PCM1, PPM1A, PRKCI, RANBP2, SCARB2, SKP1, SPAG9, SYNCRIP, ZBTB20
Column: JCSM-12-629-s002.xlsx-RET_vs_disuse-Unnamed_19
Caption: (708 and 319 hub genes in the young disuse and RET networks, respectively) (Table **S5**)  Table S5. Supporting information  Click here for additional data file

Genes (77): ABHD2, AGFG1, ALDH1B1, AMPD3, ANGPTL2, ANKRD1, ARHGAP12, ARPP19, BLCAP, CAPNS1, CCN1, CCNG2, CD63, CDC42EP3, CELF2, CHRNA1, CHRND, CLOCK, CREG1, CRELD1, CTTN, CYLD, DHRS7, DMPK, EZR, FADS3, FST, GADD45A, GBP2, GLG1, GPX3, GPX4, HABP4, HSPB3, IRF7, KDM7A, KIF13B, KIFAP3, LETMD1, LGMN, LIMK2, LMO7, MAGED2, MLF2, MRAS, MTSS1, MYBPH, MYC, MYL12B, MYOG, NINJ1, OSBPL8, PFKP, PLCE1, PPIA, PRDX1, PRKAR1A, PRNP, PRUNE2, PSAP, RAB11FIP3, S100A13, SERINC3, SLC5A1, SLC7A6, SLPI, SMAD9, SOD1, STK17A, STK38L, TCTA, TEP1, TGFB2, TGFB3, TNFAIP3, UBE2E3, YPEL1
Column: JCSM-12-629-s002.xlsx-RET_vs_disuse-Unnamed_21
Caption: (708 and 319 hub genes in the young disuse and RET networks, respectively) (Table **S5**)  Table S5. Supporting information  Click here for additional data file

Genes (31): ADSL, APOBEC2, CIAPIN1, COX6B1, EIF1, ESD, GATB, GGCT, GRHPR, HDDC2, HOXA10, IMPA2, IRS1, KRT12, NDUFA9, NDUFB5, NDUFC1, NME4, NOL3, OR1E1, RNF139, RPL22, RUSC1, SLC22A6, SLC7A2, THAP11, TPPP, UBB, UBL3, WWP1, YIPF6
Column: JCSM-12-629-s002.xlsx-RET_vs_disuse-Down_disuse_only_modules
Caption: (708 and 319 hub genes in the young disuse and RET networks, respectively) (Table **S5**)  Table S5. Supporting information  Click here for additional data file

Genes (91): ADCY2, AFG3L2, ALAS1, ALDOA, ANXA11, AQP4, ARHGEF6, ART3, ATF4, ATP5F1D, CAMK2A, CAV3, CCDC69, CCNG1, COX10, COX6A2, CS, CTDNEP1, DBI, DIP2C, DNAJB5, DOK5, DTNA, EBAG9, ECI1, EIF4EBP1, EML1, ENO3, EPM2A, EPS15, FABP3, FBP2, FRAT2, GAMT, GMPR, GNA11, GPD1L, GYPC, HCCS, IDH2, INPP5A, KCNS3, KLHDC3, LMO1, MAPKAPK2, MIA2, MLEC, MN1, MYOM1, NEURL1, NOS1, NPAS2, NREP, OPTN, OXA1L, PAQR4, PDE4A, PDK2, PGAM2, PHKA1, PHKG1, PKM, PNPLA4, PPP1CC, PPP1R1A, PPP3CB, PRKCQ, PTP4A3, PTPN3, PYGM, RBM38, RPL3L, RRAGD, RXRA, RXRG, SAMD4A, SH2B2, SLC25A11, SLC29A1, SLC38A3, SNTA1, ST3GAL1, SYNGR1, TFRC, TLE2, TLE5, TLN2, TSC1, UAP1, UCKL1, ZNF76
Column: JCSM-12-629-s002.xlsx-RET_vs_disuse-Unnamed_25
Caption: (708 and 319 hub genes in the young disuse and RET networks, respectively) (Table **S5**)  Table S5. Supporting information  Click here for additional data file

Genes (21): ACADVL, ACOT11, ACSL1, ALDH6A1, ATP5F1C, BCAR3, CKB, GCDH, GNG5, GSTO1, HSPB6, HSPD1, INPP5J, LDHB, LPL, MIPEP, MYOZ2, PFKFB2, PROX1, RIPOR2, TST
Column: JCSM-12-629-s002.xlsx-RET_vs_disuse-Unnamed_27
Caption: (708 and 319 hub genes in the young disuse and RET networks, respectively) (Table **S5**)  Table S5. Supporting information  Click here for additional data file

Genes (14): CST1, CSTB, FAM216A, ICMT, KCNB1, MAGEA1, METTL1, MYL12A, NRG2, PAEP, RHBDL1, SMPDL3B, SMS, SMYD5
Column: JCSM-12-629-s002.xlsx-RET_vs_disuse-Unnamed_29
Caption: (708 and 319 hub genes in the young disuse and RET networks, respectively) (Table **S5**)  Table S5. Supporting information  Click here for additional data file

Genes (54): ABTB2, AKAP1, ASF1A, BIN1, COQ9, COX6C, DESI2, ECH1, ESR1, GLRB, GRPEL1, HOXB2, HSDL2, HSPA4L, INSIG2, ISCA1, KYAT1, LDB3, MAP2K4, MCRS1, MFN2, MMACHC, MRPS18B, MTIF2, MYL1, NDUFS2, ORC4, PFKFB4, PKIA, POLR2I, PPID, PYY, RAD17, RASGRP3, RPS6KA2, SAMD14, SDHC, SKP2, SLC25A46, SLC37A4, SLC4A4, SMIM8, SNX3, SORD, STAU2, SUPT20H, TFDP1, TSFM, TXN2, UQCRC2, UQCRQ, VDAC2, VGF, VSNL1
Column: JCSM-12-629-s002.xlsx-RET_vs_disuse-Unnamed_31
Caption: (708 and 319 hub genes in the young disuse and RET networks, respectively) (Table **S5**)  Table S5. Supporting information  Click here for additional data file

Genes (80): ACADS, ADCY9, AGPAT1, AKT1, ARAF, ASCC2, ATP6V0C, BAG6, BCL7B, BTBD2, CACNA1S, CDK16, CLUH, CRKL, CTBP1, DGAT1, DLGAP4, DNAJA3, DNAJC11, DNM2, DYRK1B, EEF1A2, EIF2AK1, ENTREP3, ESRRA, FOXJ2, FOXK2, FURIN, GBF1, GTF3C1, HDAC5, HDLBP, HMGA1, IPO13, IQSEC1, KMT2D, MAP2K7, MKNK2, MLLT1, MPRIP, MTOR, NCLN, NF2, NFIX, NOTCH3, OGDH, PCBP4, PCYT2, PKN1, PLEC, POLR3D, PPP2R5D, R3HDM2, RAB11B, RAD23A, RANBP3, RGL2, RNF10, RNF126, RPRD2, SGTA, SLC25A44, SPATA2, SREBF2, SRM, TEX261, TGM2, TLN1, TM9SF4, TMEM109, TMEM8B, TOMM40, TSC22D4, UBE2M, USP10, VPS13D, WDTC1, ZBTB18, ZCCHC14, ZNF423
Column: JCSM-12-629-s002.xlsx-RET_vs_disuse-Unnamed_33
Caption: (708 and 319 hub genes in the young disuse and RET networks, respectively) (Table **S5**)  Table S5. Supporting information  Click here for additional data file

Genes (78): ANXA1, APLNR, ARF3, ARHGDIB, ARPC1B, ARPC5, ASAP2, BGN, CAP1, CAV1, CCND1, CD34, CD93, CDH5, CLIC1, CLIC4, COL18A1, COL1A1, COL1A2, COL3A1, COL4A1, COL4A2, COL5A2, COL6A3, CRIP1, CTSK, CYFIP1, DAB2, DPYSL2, EEF1A1, EMP1, F2R, FAT1, FSCN1, GMFG, GNG11, HTRA1, IGFBP7, ITPR1, LAMA4, LAMC1, LAPTM5, LASP1, LY96, LYN, MARCKSL1, MSN, MXRA5, MYH10, MYOF, NID2, PARVA, PDGFRB, PECAM1, PLS3, PNP, PPIB, PXDN, RAB31, RGL1, S100A10, S100A11, SERPINH1, SH2B3, SPARC, STK10, TAGLN2, TGFB1I1, THBS4, THY1, TIMP1, TIMP2, TMSB10, TMSB4X, TUSC3, TYROBP, VIM, WIPF1
Column: JCSM-12-629-s002.xlsx-RET_vs_disuse-Up_RET_and_disuse_modules; JCSM-12-629-s002.xlsx-Young_vs_older_RET-Up_Y_RET_only_modules
Caption: (708 and 319 hub genes in the young disuse and RET networks, respectively) (Table **S5**)  Table S5. Supporting information  Click here for additional data file

Genes (139): ADD3, ADIRF, AHNAK2, AHR, AIF1, ANXA1, ANXA2, ANXA5, ARPC1B, BCAT1, C1QB, C1R, C1S, CALD1, CAP1, CASP4, CAV1, CCN5, CD14, CD44, CD81, CD99, CFH, CHRDL1, CILP, CLIC1, CNN3, COL14A1, COL15A1, COL1A1, COL1A2, COL3A1, COL4A2, COL5A2, COL6A2, COL6A3, CPQ, CSF1R, CTSK, CTSS, DAB2, DBN1, DCLK1, DDAH2, DDR2, ECM2, EEF1A1, EFEMP1, EMP1, EMP3, ENPP2, EPB41L3, FAP, FAT1, FBLN1, FBLN5, FBN1, FSTL1, FTL, FYN, GSN, HLA-DMA, HLA-DMB, HLA-DRA, HNMT, HTRA1, IFI16, IFITM2, IGFBP3, IGFBP4, IGFBP7, IL33, ISLR, KLF6, LCP1, LGALS3, LOX, LOXL1, LUM, MARCKS, MFAP4, MGP, MPZL1, MRC1, MVP, MXRA8, MYOF, NOTCH2, NPC2, NT5E, PARVA, PCOLCE, PDGFRL, PECAM1, PLAUR, PLK2, PLS3, PLTP, PPIB, PROS1, PTPRA, PTPRF, PYGL, RAB31, RGL1, RPL3, S100A10, S100A11, S100A4, SCRN1, SDC2, SERPING1, SFRP4, SGCE, SH3BGRL, SNAI2, SNX7, SPARC, SPARCL1, SPON1, SPTAN1, SRPX, SULF1, TGFBR2, THBS1, THY1, TIMP1, TIMP2, TMSB10, TMSB4X, TPM4, TYROBP, VCAM1, VCAN, VIM, VSIG4, YWHAQ, YWHAZ, ZFP36L2
Column: JCSM-12-629-s002.xlsx-RET_vs_disuse-Unnamed_37
Caption: (708 and 319 hub genes in the young disuse and RET networks, respectively) (Table **S5**)  Table S5. Supporting information  Click here for additional data file

Genes (39): ACAA1, ATOX1, BPHL, C1QBP, CNPPD1, COQ9, COX4I1, CTSA, DCAF11, ENDOG, GATD3, GCSH, GOT2, GPX1, GRHPR, GUK1, HCCS, ICAM3, IDH2, LAGE3, LAMTOR5, LYSET, MGAT1, MIPEP, MRPL12, MRPS18B, NDUFA9, NDUFC1, NDUFS2, NDUFV2, RABAC1, RGL2, SLC25A11, SND1, SSNA1, STX10, TUFM, WDR45, WDR77
Column: JCSM-12-629-s002.xlsx-RET_vs_disuse-Up_RET_and_down_disuse_modules; JCSM-12-629-s002.xlsx-Young_vs_older_RET-Unnamed_5
Caption: (708 and 319 hub genes in the young disuse and RET networks, respectively) (Table **S5**)  Table S5. Supporting information  Click here for additional data file

Genes (60): ATP5F1B, ATP5MC1, ATP5MC3, ATP5MG, ATP5MJ, ATP5PB, ATP5PF, CKMT2, COX4I1, COX5A, COX5B, COX7A1, COX7A2, COX7B, COX7C, COX8A, CYC1, CYCS, DECR1, DLAT, EIF3K, ENDOG, ETFB, ETFDH, GOT1, GOT2, HADH, IMMT, LYPLA1, MDH1, MPC2, MRPL12, MRPS12, MTX2, MYL3, NDUFA1, NDUFA6, NDUFAB1, NDUFB3, NDUFB6, NDUFS1, NDUFS3, NDUFV2, PDHA1, PPIF, PPM1B, PPP2R3A, SDHB, SLC16A1, SLC25A12, SLC25A4, SUCLA2, TCAP, TIMM8A, UQCRB, UQCRC1, UQCRFS1, VDAC3, VEGFA, WIPI1
Column: JCSM-12-629-s002.xlsx-RET_vs_disuse-Unnamed_41
Caption: (708 and 319 hub genes in the young disuse and RET networks, respectively) (Table **S5**)  Table S5. Supporting information  Click here for additional data file

Genes (29): AGGF1, CEBPZ, CNOT4, CUL3, ECPAS, EIF3A, EIF5, FXR1, HNRNPDL, KIAA0232, KRR1, LSM14A, MTF2, PJA2, PRKAA2, PTPN11, PUM1, RIF1, SCAF11, SERBP1, SREK1, STAG2, U2SURP, UBE3A, USO1, VEZF1, WBP4, ZBTB20, ZMYND11
Column: JCSM-12-629-s002.xlsx-RET_vs_disuse-Down_RET_and_up_disuse_modules; JCSM-12-629-s002.xlsx-Young_vs_older_RET-Down_Y_RET_only_modules
Caption: (708 and 319 hub genes in the young disuse and RET networks, respectively) (Table **S5**)  Table S5. Supporting information  Click here for additional data file

Genes (18): ATP2B1, ATRX, JMJD1C, MBNL1, MIOS, NOAZFP, NPEPPS, NR3C2, NUP58, OSER1, PPP1R12B, RLF, RNF13, SKIC3, TMF1, VAMP3, ZFR, ZMYND11
Column: JCSM-12-629-s002.xlsx-RET_vs_disuse-Unnamed_45
Caption: (708 and 319 hub genes in the young disuse and RET networks, respectively) (Table **S5**)  Table S5. Supporting information  Click here for additional data file

Genes (54): ACTL6A, ALG8, ARF4, ARL1, ARPP19, ATP6V1B2, CCT2, CCT5, CETN3, CREM, CSE1L, CUL1, DDX52, DUSP11, GTF2B, HMGN4, HNRNPAB, HNRNPC, HPRT1, ILF2, MED6, MRPL40, NUP153, NUP155, NUP98, PA2G4, PAICS, PEX13, PIGF, POLR2B, PRKRA, PSMA1, PSMA2, PSMB1, PSMC6, PSMD10, PWP1, RABGGTB, RAF1, RHEB, RSL1D1, SELENOF, SLBP, SNRPD3, SNRPG, SOD1, SPTLC1, SRSF7, STAM, STX12, TBCE, TM9SF2, TSN, UBA2
Column: JCSM-12-629-s002.xlsx-Young_vs_older_RET-Unnamed_19
Caption: (708 and 319 hub genes in the young disuse and RET networks, respectively) (Table **S5**)  Table S5. Supporting information  Click here for additional data file

Genes (1823): AANAT, ABCA5, ABCA6, ABCB4, ABCC1, ABCC4, ABCF2, ABCG1, ABHD2, ABI2, ABLIM1, ABR, ABTB2, ACAA1, ACAA2, ACACB, ACADM, ACADS, ACADSB, ACADVL, ACAT1, ACHE, ACKR3, ACO2, ACOT11, ACOX3, ACP2, ACSL1, ACSL6, ACTC1, ACTN2, ACVR1, ACY1, ADAM19, ADAM23, ADAMTSL3, ADCY1, ADCY9, ADIPOR2, ADK, ADM, ADRA1D, ADRM1, AFF1, AFG3L2, AGA, AGFG1, AGL, AGO2, AGPAT2, AHCYL1, AHCYL2, AHNAK, AHR, AHSG, AIFM1, AK1, AKAP1, AKAP11, AKAP3, AKAP9, AKR1A1, AKR1C3, AKT3, ALAS1, ALDH1B1, ALDH2, ALDH4A1, ALDH6A1, ALDH9A1, ALDOA, ALG8, ALMS1, ALPK3, AMD1, AMOT, AMOTL2, AMPD3, AMT, ANGEL2, ANGPTL2, ANK1, ANK3, ANKRD1, ANKRD12, ANOS1, ANP32B, ANXA11, ANXA2, ANXA6, ANXA7, AP1S2, AP2A2, AP3S1, AP4M1, APBB1, APBB2, APLP2, APOBEC2, APOC1, APOE, APOM, APOOL, AQP1, AQP4, ARAF, ARCN1, ARG2, ARHGAP12, ARHGAP26, ARHGAP32, ARHGAP35, ARHGAP44, ARHGEF6, ARK2N, ARL4C, ARNT, ARPC2, ARPP19, ARSB, ARSF, ASAH1, ASF1A, ASGR2, ASMTL, ASPA, ASPH, ASXL1, ATF1, ATF3, ATF4, ATG5, ATIC, ATOSB, ATP12A, ATP1A1, ATP1B1, ATP2A2, ATP5F1A, ATP5F1B, ATP5F1C, ATP5F1D, ATP5MC1, ATP5MC3, ATP5ME, ATP5MJ, ATP5PB, ATP5PD, ATP5PF, ATP5PO, ATP6V0A1, ATP6V0D1, ATP6V1A, ATP6V1B2, ATP8B3, ATRX, ATXN1, AUH, AURKA, AURKC, AUTS2, AVPR1A, AVPR2, AZIN1, B3GALT2, BACH1, BAG1, BAGE, BANF1, BARD1, BAZ1A, BBS4, BCAR3, BCAT1, BCKDK, BCL2, BCL6, BCL7B, BCS1L, BDH1, BHLHE40, BIN1, BLCAP, BLVRB, BMP3, BMP5, BNIP3L, BOLA2, BPGM, BPTF, BRD1, BSG, BTAF1, BTBD3, BTBD8, BTG2, C17orf75, C1QB, C1QBP, C1R, C1S, C1orf105, C1orf21, C2CD3, C4BPB, C6orf62, C8B, CA2, CALCOCO1, CALD1, CALM1, CALU, CAMK2A, CAMK2G, CAMTA1, CAND1, CAPN7, CAPZA1, CASP3, CASQ2, CAVIN1, CBFB, CBLB, CBX3, CCDC106, CCDC22, CCDC28A, CCDC6, CCDC69, CCL2, CCN1, CCN3, CCN5, CCND1, CCNG2, CCR3, CCRL2, CCT6B, CD14, CD151, CD226, CD36, CD3D, CD44, CD55, CD59, CD63, CD74, CD9, CD99, CDC42EP3, CDC42EP4, CDC50B, CDH13, CDH15, CDH8, CDK16, CDK8, CDKN2B, CDKN2C, CEBPB, CEBPG, CELF2, CENPC, CEP164, CEP350, CEP57, CERS6, CETN2, CETN3, CFAP20, CFH, CFI, CGA, CGREF1, CHAD, CHD1, CHI3L1, CHPF, CHRNA1, CHRNB1, CHRND, CHUK, CIAPIN1, CIB2, CILP, CIRBP, CIZ1, CKB, CKMT2, CLCN4, CLDN3, CLDN5, CLDND1, CLEC10A, CLEC11A, CLK1, CLNS1A, CLPP, CLPS, CLTA, CLUH, CMA1, CNGA1, CNN1, CNOT3, CNOT9, COL1A1, COL1A2, COL21A1, COL4A3, COL4A4, COL5A2, COLQ, COQ2, COQ9, COX10, COX11, COX4I1, COX5A, COX5B, COX6A2, COX6B1, COX6C, COX7A1, COX7A2, COX7B, COX7C, COX8A, CPSF1, CPSF4, CPT1A, CRAT, CREB5, CREBBP, CREBZF, CREG1, CRELD1, CREM, CRY1, CS, CSF1R, CSN1S1, CSNK1A1, CSNK2A2, CSNK2B, CSRP2, CSRP3, CST6, CSTB, CTDNEP1, CTIF, CTNS, CTPS1, CTSB, CTSD, CTSK, CTSL, CTSO, CTSS, CTTN, CX3CL1, CXCL10, CXCL11, CXCL9, CXCR4, CYB5A, CYC1, CYCS, CYFIP1, CYFIP2, CYLD, CYP1A1, CYP2E1, CYP2J2, CYRIA, DAAM2, DAB2, DAD1, DAG1, DAPK2, DAXX, DBI, DBT, DCAF1, DCAF11, DCAF8, DCLK1, DCP2, DCTN1, DCTN6, DCUN1D4, DDB1, DDO, DDX11, DDX17, DDX28, DDX46, DDX5, DDX6, DECR1, DEFA5, DENND3, DENND4A, DESI2, DEXI, DGAT1, DGUOK, DHCR24, DHCR7, DHODH, DHRS2, DHRS3, DHRS7, DHX15, DHX38, DHX9, DIO2, DIP2C, DLAT, DLC1, DLD, DLG5, DLGAP4, DMD, DMPK, DMTF1, DMXL2, DNAJA3, DNAJB12, DNAJB5, DNAJC11, DNAJC4, DNAJC6, DNAJC7, DNALI1, DNASE1L1, DNM1L, DNTTIP2, DOCK4, DOHH, DOK5, DOP1B, DPF2, DPH2, DPM1, DPYSL3, DRG2, DTNA, DUS4L, DUSP5, DVL1, DYNC1H1, DYNC1I2, DYNLT1, DZIP3, E2F3, EBAG9, EBP, ECD, ECH1, ECI1, ECPAS, EDN3, EDNRA, EEA1, EEF1A1, EFHD1, EFNA4, EFNB2, EFR3A, EFR3B, EGF, EGR3, EIF1AY, EIF1B, EIF2AK2, EIF2B4, EIF2B5, EIF2S3, EIF3A, EIF3J, EIF3K, EIF4A2, EIF4B, EIF4E, EIF4E2, EIF4EBP1, EIF4EBP2, EIF4H, EIF5B, ELMO1, EMD, ENC1, ENDOG, ENO3, ENOSF1, ENPEP, ENTREP1, EPB41L1, EPB41L3, EPHB3, EPM2A, EPS15, EPS8, ERAL1, ERAP1, ERBB3, ERC1, ERCC1, ERCC5, ERCC6, ERLIN1, ESR1, ESRRA, ESRRB, ESRRG, ETF1, ETFA, ETFB, ETFDH, ETHE1, ETV4, ETV5, ETV6, EVI2A, EVI2B, EXOC7, EXOSC7, EXTL1, EXTL3, EZH1, EZR, F13A1, F3, FABP3, FABP7, FADD, FADS3, FAH, FAM114A1, FAM161A, FAM20B, FAM216A, FAM50B, FAM76A, FARP1, FASTK, FBLN1, FBLN5, FBP2, FBXL4, FCER1G, FCGR2B, FCN1, FCN3, FDX1, FDXR, FEN1, FGF1, FGF9, FH, FHL1, FLNC, FLOT2, FLT1, FMO5, FMR1, FOSL2, FOXC1, FOXJ3, FOXO1, FOXO3, FRAT2, FRMPD4, FRY, FST, FTL, FUBP1, FUCA1, FUT1, FXN, FXR1, GABARAPL2, GABPA, GADD45A, GADD45B, GAGE1, GALC, GAMT, GARS1, GAS2, GAS6, GATB, GATD3, GATM, GBF1, GBP2, GCAT, GCDH, GCN1, GCNT2, GCSH, GDE1, GDF10, GDI2, GEMIN4, GGCT, GH1, GHITM, GHR, GIGYF2, GJB1, GLG1, GLOD4, GLRB, GLRX, GM2A, GMPR, GNA11, GNAL, GNG4, GNG5, GNG7, GNL2, GNLY, GOLIM4, GOT1, GOT2, GPAA1, GPD1L, GPD2, GPI, GPNMB, GPR6, GPT, GPX1, GPX3, GPX4, GRAMD4, GREB1, GRHPR, GRIK2, GRIP2, GRN, GRP, GRPEL1, GSTO1, GSTT1, GTF2A2, GTF2F1, GTF2I, GTPBP6, GYG1, GYPA, GYPB, GYPC, GYS1, GZMA, H1-2, H1-6, H2AZ2, H2BC21, H2BC4, H2BC6, H3-3A, HABP4, HACL2, HADH, HADHA, HADHB, HAUS7, HAX1, HBEGF, HCCS, HCLS1, HDAC1, HDAC4, HDC, HDDC2, HELZ, HERC4, HEXA, HEXB, HEXIM1, HGS, HIPK2, HIVEP2, HK2, HLA-DOA, HLA-DOB, HLA-DPA1, HLA-DQA1, HLA-DRA, HLA-F, HLTF, HMBS, HMCES, HMGB1, HMGB2, HMGCL, HMGCS2, HMGN2, HMGXB4, HMMR, HMOX1, HNRNPA1, HNRNPC, HNRNPR, HOMER2, HOMER3, HOXA1, HOXA10, HOXA5, HOXB2, HPD, HPGDS, HPN, HS2ST1, HSBP1, HSD11B1, HSD17B10, HSDL2, HSF2, HSP90AB1, HSPA1L, HSPA4L, HSPA9, HSPB2, HSPB3, HSPB6, HSPBP1, HSPD1, HTRA1, HUWE1, HYAL1, IAH1, IBSP, ICAM1, ICAM3, ICMT, IDH1, IDH2, IDH3A, IDH3B, IDI1, IFFO1, IFI16, IFITM1, IFNAR2, IFT20, IGF2R, IGFBP5, IKBKB, IL10RB, IL15, IL6R, IL7R, ILK, IMMT, IMP4, IMPA1, INHBA, INPP4B, INPP5A, INPP5J, INSIG2, INSL3, IP6K1, IQCB1, IQGAP1, IQSEC1, IRF7, IRF8, IRGC, ISCA1, ISCU, ITGA7, ITGAE, ITM2B, ITPRID2, ITSN2, JCAD, JMJD1C, JTB, JUN, KALRN, KAT2A, KAT2B, KAT5, KAT6A, KCNA5, KCNC1, KCNC4, KCND3, KCNMA1, KCNN3, KCNV2, KDELR1, KDM2A, KDM3B, KDM4A, KDM5A, KDM5B, KDM5C, KDM7A, KHDRBS3, KHK, KIAA0040, KIAA0513, KIDINS220, KIF13B, KIF1A, KIF22, KIF2A, KIF5A, KIFAP3, KIFBP, KIT, KLF10, KLF11, KLF12, KLF5, KLF6, KLHDC3, KLHL35, KLKB1, KPNA2, KPNA6, KRT10, KRTAP5-9, KYAT1, LAMB4, LAMP2, LAMTOR5, LAPTM4B, LAPTM5, LARS2, LAS1L, LCP1, LDAF1, LDB3, LDHA, LDHB, LDHC, LDLR, LDLRAD4, LETMD1, LGALS1, LGALS3, LGI1, LGMN, LIAS, LIMCH1, LIMK2, LIN37, LIPE, LMNA, LMO1, LMO7, LPCAT3, LPL, LRP10, LRP3, LRP4, LRP5, LRPPRC, LRRFIP1, LRRN3, LSM1, LSM4, LSM5, LTBP2, LTBP4, LUC7L3, LYPLA1, LYRM1, LYSET, MACF1, MAD2L1BP, MADD, MAGEB2, MAGI1, MAK16, MAN1A2, MAN2A2, MAN2C1, MANF, MAOB, MAP2K6, MAP3K5, MAP3K7, MAP4, MAP4K4, MAPK1, MAPK12, MAPKAP1, MAPKAPK2, MAPKAPK3, MAPRE2, MAPRE3, MAPT, MARCHF6, MASP1, MAST2, MAX, MBOAT7, MCM4, MCM6, MCM7, MCRS1, MDC1, MDH1, MDH2, MDM2, MDN1, ME2, MED14, MED8, MEF2A, MEIS2, MET, MFAP2, MFAP3L, MFAP4, MFN2, MGP, MGRN1, MGST2, MGST3, MID2, MIF, MINPP1, MIOS, MIPEP, MISP, MLEC, MLF2, MLH1, MLX, MLXIP, MMACHC, MMP12, MMP13, MMP17, MMP24, MMUT, MN1, MOB4, MOK, MPC2, MPG, MPI, MPP1, MPPE1, MPV17, MRAS, MRC1, MROH7, MRPL12, MRPL3, MRPL33, MRPL49, MRPL58, MRPS11, MRPS12, MRPS14, MRPS18B, MRPS31, MRS2, MSL3, MSR1, MSTN, MTERF1, MTFR1, MTIF2, MTMR2, MTRF1L, MTRR, MTSS1, MTX1, MTX2, MVD, MVP, MXRA7, MYBPC3, MYBPH, MYC, MYEF2, MYF6, MYH3, MYH7, MYH8, MYL1, MYL2, MYL3, MYL4, MYL6B, MYO10, MYO1F, MYO7A, MYOC, MYOF, MYOG, MYOM1, MYOM2, MYOZ2, MYOZ3, MYRIP, MZF1, NAIP, NAP1L1, NASP, NBR1, NCALD, NCLN, NCOA3, NCOR2, NDRG2, NDUFA1, NDUFA2, NDUFA5, NDUFA6, NDUFA7, NDUFA9, NDUFAB1, NDUFB1, NDUFB3, NDUFB5, NDUFB6, NDUFB7, NDUFB8, NDUFC1, NDUFS1, NDUFS2, NDUFS3, NDUFV1, NDUFV2, NECAB3, NEDD4, NEDD4L, NEK2, NEO1, NET1, NEU1, NF2, NFAT5, NFATC1, NFATC2IP, NFE2L2, NFIB, NFIL3, NFKBIB, NFX1, NFYA, NFYC, NINJ1, NIPA2, NIPBL, NIPSNAP2, NISCH, NKTR, NLE1, NME4, NMI, NNMT, NNT, NOAZFP, NOLC1, NONO, NOP16, NOS1, NOS3, NOTCH2, NPAS2, NPEPPS, NPM1, NQO1, NR1D2, NR1I3, NR3C2, NR4A3, NREP, NRG2, NRL, NRXN3, NSD2, NSF, NSFL1C, NTF3, NTHL1, NTRK2, NUBP1, NUCB2, NUCLEOLIN, NUFIP1, NUMA1, NUP210, NUP88, OAT, OAZ2, OBSL1, ODF2, OGA, OIP5, OLFM1, OLFML2A, OPA1, OPRPN, OPTN, OSBP, OSBPL8, OSER1, OSGIN2, OSM, OSMR, OVGP1, OXA1L, P2RX4, P2RX5, P2RX6, P2RY1, P2RY2, P3H3, P4HB, PACS2, PADI2, PAFAH1B1, PAFAH2, PAK1, PAM, PAN2, PAQR4, PARD3, PARG, PARN, PARP1, PARVB, PAX3, PBX3, PBXIP1, PCBP1, PCBP2, PCBP4, PCDHGC3, PCLAF, PCM1, PCNT, PCOLCE, PDE4A, PDE4B, PDE5A, PDE6D, PDGFB, PDHA1, PDHB, PDHX, PDK1, PDK2, PDLIM3, PEG3, PER2, PEX11A, PEX12, PEX19, PEX2, PFKFB1, PFKFB3, PFKFB4, PFKP, PGAM2, PGAP1, PGAP4, PGD, PGRMC2, PHB1, PHF1, PHF2, PHF3, PHKA1, PHLPP2, PI4K2A, PIAS1, PIGF, PIK3C2B, PIK3CA, PIK3R1, PIK3R4, PIM1, PINK1, PIR, PITPNB, PITPNM1, PITRM1, PKIA, PKIG, PKLR, PKM, PKP4, PLA2G2A, PLAA, PLAAT3, PLCB2, PLCB4, PLCE1, PLEC, PLIN2, PLIN3, PLK2, PLK4, PLN, PLRG1, PLS1, PLTP, PLXNB1, PMVK, PNISR, PNPLA4, PNRC1, POFUT1, POGZ, POLDIP3, POLE, POLR2D, POLR2I, POLR2J, POMC, PON2, PPARA, PPFIBP1, PPIA, PPIC, PPID, PPIF, PPIG, PPM1A, PPM1B, PPP1CB, PPP1CC, PPP1R12A, PPP1R1A, PPP1R26, PPP2CA, PPP2R3A, PPP2R5B, PPP2R5E, PPP3CA, PPP3CB, PPP5C, PPP6C, PPWD1, PRAF2, PRDX1, PRDX6, PRICKLE3, PRKAG1, PRKAR1A, PRKCA, PRKCI, PRKCQ, PRKG1, PRMT2, PRNP, PRORP, PROX1, PRPF3, PRPF6, PRPF8, PRPH2, PRPSAP1, PRPSAP2, PRRC1, PRRC2C, PRSS8, PRUNE2, PSAP, PSG1, PSKH1, PSMA4, PSMB1, PSMB10, PSMC1, PSMC3, PSMC5, PSMC6, PSMD1, PSMD11, PSMD2, PSMD3, PSMD7, PSMD9, PSME4, PSPH, PTBP3, PTDSS1, PTGDS, PTGIS, PTHLH, PTMA, PTN, PTP4A1, PTP4A3, PTPN20, PTPN3, PTPN4, PTPRM, PTPRN2, PTPRU, PUDP, PVALB, PYGO1, PYY, QSOX1, R3HDM1, R3HDM2, RAB11A, RAB11FIP3, RAB11FIP5, RAB22A, RAB2A, RAB30, RAB32, RAB3A, RAB40B, RABGAP1L, RAD1, RAD51C, RAD54L2, RALGPS1, RALY, RANBP9, RAP1B, RARB, RARRES1, RASGRP3, RASSF9, RBBP7, RBCK1, RBL1, RBM14, RBM17, RBM25, RBM39, RBM5, RBM6, RBMS3, RBPJ, RCAN2, RCBTB2, RCN2, RDX, RELB, RET, REV3L, RFK, RFTN1, RFX5, RGN, RGP1, RGS10, RGS14, RGS3, RHAG, RHBDF1, RHOA, RHOB, RHOBTB1, RHOQ, RIPOR2, RLN2, RMND5A, RNF10, RNF144A, RNF19B, RNF5, RNF6, RNF8, ROBO1, ROR1, RORA, RPA2, RPIA, RPL12, RPL15, RPL3, RPL3L, RPL8, RPP14, RPS2, RPS28, RPS3, RPS5, RPS6KA2, RPS6KB1, RPS7, RRAD, RRAGD, RRAS2, RRP12, RRS1, RSRC2, RSU1, RTCA, RTF1, RTL8C, RTN2, RTN4, RUFY3, RUSC2, RUVBL2, RXRG, RYR1, RYR3, S100A13, S100A4, S100A8, S100A9, S100B, SAFB, SAMD14, SAMD4A, SAP30, SARS1, SART1, SART3, SASH1, SAT1, SC5D, SCAPER, SCARB2, SCGB1D1, SCGB1D2, SCN2B, SCNN1B, SCP2, SDHB, SDHC, SDHD, SDS, SEC14L1, SEC16A, SEC24B, SEC24D, SEC31B, SEC61G, SEC63, SELENOW, SELP, SEMA3B, SEMA3C, SEMA3F, SEMA4D, SEMA6C, SEPHS2, SEPTIN7, SERBP1, SERINC1, SERINC3, SERPINA5, SERPINB1, SERPING1, SETDB1, SF3A1, SF3B3, SF3B4, SFMBT1, SFPQ, SGCA, SGK1, SGMS1, SGSM2, SH2B2, SH2B3, SH3BP5, SH3GL1, SH3GLB1, SHB, SHMT1, SIK2, SIM2, SIN3B, SIRPA, SIX1, SKIC2, SKIC3, SKIL, SKP1, SLBP, SLC11A2, SLC16A1, SLC16A7, SLC1A4, SLC20A2, SLC22A3, SLC23A2, SLC25A11, SLC25A12, SLC25A3, SLC25A4, SLC25A40, SLC25A42, SLC25A44, SLC25A5, SLC29A1, SLC29A2, SLC2A2, SLC2A4, SLC2A5, SLC30A9, SLC31A2, SLC35A1, SLC38A3, SLC38A6, SLC4A4, SLC4A7, SLC5A1, SLC67A1, SLC67A2, SLC6A6, SLC6A8, SLC7A6, SLC9A1, SLC9A7, SLF2, SLIT3, SLK, SLPI, SMAD1, SMAD9, SMARCA1, SMARCC1, SMARCC2, SMG7, SMIM8, SMPDL3B, SMS, SMYD2, SMYD5, SNAP23, SNRNP70, SNRPD1, SNRPF, SNTA1, SNW1, SNX1, SNX3, SNX4, SNX7, SOAT2, SORBS1, SORD, SOX13, SOX4, SOX9, SP100, SPAG9, SPARC, SPCS2, SPICE1, SPRR1A, SPRY2, SPTSSA, SQSTM1, SREK1, SRF, SRGAP2, SRM, SRP72, SRPK1, SRPRA, SRPX, SRRM1, SRSF11, SRSF4, SRSF5, SSBP2, ST3GAL1, ST3GAL6, ST6GAL1, ST8SIA4, ST8SIA5, STAB1, STAG2, STAM, STARD8, STAT1, STAT2, STAT6, STK17A, STK25, STK38L, STS, STX16, STX5, SUCLA2, SULF1, SULT2B1, SUPT3H, SUPT5H, SUPT6H, SUPV3L1, SVIL, SWAP70, SYNCRIP, SYNGR1, SYNGR2, SYNJ2, SYNPO, TAB1, TAF1, TAF12, TAF13, TAGLN, TAGLN2, TBC1D8, TBCC, TBKBP1, TBL2, TCAP, TCEAL1, TCTA, TEAD1, TEAD3, TEF, TENT4A, TEP1, TERF2IP, TERT, TFR2, TGFB3, TGIF1, TGIF2, TGOLN2, THAP11, THBS3, THEMIS2, THOP1, THSD7A, THUMPD1, TIE1, TIMM17A, TIMM44, TIMM8A, TIMP4, TLE2, TLE4, TLE5, TLN2, TM9SF1, TMCC1, TMED3, TMED5, TMEM11, TMEM186, TMF1, TMOD1, TMPO, TNFAIP1, TNFRSF1A, TNFRSF21, TNKS, TNNC1, TNNI1, TNNI3, TNNT1, TNRC6B, TOB1, TOE1, TOM1, TOMM70, TOP2B, TOP3A, TP53, TP63, TPI1, TPM2, TPMT, TPO, TPPP, TPR, TRA2A, TRAK1, TRIL, TRIM28, TRIM32, TRIM33, TRIM9, TRIO, TRPC4AP, TRRAP, TSC1, TSFM, TSPAN3, TSPAN8, TSPO, TSPYL2, TSPYL4, TST, TTBK2, TTC1, TTF1, TTLL12, TTLL4, TUBA4A, TUBG1, TUBGCP4, TUFM, TULP3, TWF2, TXLNA, TXN2, TXNIP, TXNL1, TXNL4A, TYROBP, TYRP1, U2AF1, UAP1, UBA1, UBAC1, UBE2E3, UBE2G1, UBE2H, UBE3C, UBE4A, UBFD1, UBN1, UBR5, UBXN4, UCKL1, UGP2, UHRF2, ULK1, UPK3A, UQCR11, UQCRB, UQCRC1, UQCRC2, UQCRFS1, UQCRQ, URM1, UROD, USF2, USO1, USP1, USP10, USP14, USP5, USP9X, VAMP5, VBP1, VCAM1, VCL, VDAC1, VDAC2, VDAC3, VEGFA, VEGFB, VGF, VGLL4, VIPR2, VLDLR, VPS26C, VPS52, VSNL1, VTI1B, VWA8, WASHC2C, WBP4, WDFY3, WDR1, WDR18, WDR37, WDR62, WDR73, WEE1, WIPI1, WNK1, WNT11, WNT4, WSB1, WSB2, XPC, XRCC1, XRCC5, YKT6, YPEL1, YWHAZ, ZBTB20, ZBTB24, ZBTB5, ZC3H15, ZC3H3, ZDHHC3, ZEB1, ZEB2, ZFP36, ZFP36L1, ZFP36L2, ZFP37, ZFX, ZFYVE26, ZMPSTE24, ZMYND11, ZNF10, ZNF133, ZNF148, ZNF207, ZNF22, ZNF24, ZNF250, ZNF266, ZNF267, ZNF274, ZNF318, ZNF41, ZNF536, ZNF688, ZNF787, ZNF84, ZNF91, ZRSR2, ZSCAN26
Column: JCSM-12-629-s001.xlsx-Meta_gene_DE_-_disuse-Gene_Symbol
Caption: in Table 2, with full lists of DE (plus RRHO) genes provided in Table **S1**  Table S1. Supporting information  Click here for additional data file

Paper: PMC8200445 (part 1 of 2)
